Paper: PMC10267704
Source: Rummagene, which extracts columns of genes from supplementary tables. Genes are given as human symbols even where the study used another organism, and not in the table's order.

Column: Table2.XLSX-Genes_in_the_known_IBD_loci-Unnamed_10
Caption: Click here for additional data file
Genes (19): ADCY7 ATG16L1 CD6 ERAP2 FCGR2A FUT2 IFIH1 IL10 IL18RAP IL2RA MST1 NOD2 NXPE1 PLCG2 PTPN22 SLAMF8 SMAD3 SP140 TNFSF8

Column: Table2.XLSX-Primary_Immune_Deficiencie_Gene-Unnamed_1
Caption: Click here for additional data file
Genes (232): ACD ACP5 ACTB ADA ADA2 ADAM17 ADAR AICDA AIRE AK2 AP3B1 APOL1 ATM B2M BCL10 BLNK BLOC1S6 BTK C1QA C1QB C1QC C1R C1S C2 C3 C4A C4B C5 C6 C7 C8A C8B C8G C9 CARD11 CARD14 CARD9 CASP10 CASP8 CCBE1 CD19 CD247 CD3D CD3E CD3G CD40LG CD46 CD59 CD79A CD79B CD81 CD8A CFB CFD CFH CFI CFP CHD7 CIITA CLPB COPA CORO1A CR2 CSF2RA CSF3R CTLA4 CTPS1 CTSC CXCR4 CYBA CYBB DKC1 DNMT3B DOCK2 DOCK8 ELANE EPG5 FADD FAS FASLG FCN3 FOXN1 FOXP3 FPR1 G6PC3 GATA2 GFI1 HAX1 ICOS IFIH1 IFNG IFNGR1 IFNGR2 IGLL1 IKBKB IL10 IL10RA IL10RB IL12B IL12RB1 IL17F IL17RA IL17RC IL1RN IL21 IL21R IL2RA IL2RG IL36RN IL6 IL7R INO80 IRAK4 IRF7 IRF8 ISG15 ITCH ITGAM ITGB2 ITK JAGN1 JAK3 KRAS LCK LIG4 LPIN2 LRBA LYST MAGT1 MALT1 MAP3K14 MASP2 MCM4 MEFV MOGS MSH6 MTHFD1 MVK MYD88 NCF1 NCF2 NCF4 NCOR2 NFAT5 NFKB2 NLRC4 NLRP12 NLRP3 NRAS ORAI1 PARN PGM3 PIK3CD PIK3R1 PLCG2 PMS2 PNP POLE PRF1 PRKCD PRKDC PSMB8 PTPRC RAB27A RAC2 RAG1 RAG2 RFX5 RFXANK RFXAP RHOH RNASEH2A RNASEH2B RNASEH2C RNF168 RORC RPSA RTEL1 SAMHD1 SBDS SEMA3E SERPING1 SH2D1A SH3BP2 SKIC3 SLC29A3 SLC35C1 SLC37A4 SLC46A1 SMARCAL1 SP110 SPINK5 STAT1 STAT2 STAT3 STAT5B STIM1 STING1 STK4 STX11 STXBP2 TAP1 TAP2 TAPBP TBK1 TBX1 TCF3 TCN2 TERT THBD TINF2 TLR3 TMC6 TMC8 TNFRSF13B TNFRSF13C TNFRSF1A TPP2 TRAF3 TREX1 TRNT1 TTC7A TYK2 UNC13D UNC93B1 UNG VPS13B VPS45 WAS WIPF1 ZAP70 ZBTB24

Column: Table4.XLSX-61_candidate_variants-Gene
Caption: Click here for additional data file
Genes (55): A2ML1 AATF ALG8 ANKEF1 BEAN1 C11orf42 CAGE1 CCL27 CD36 COL5A3 CPNE1 CPPED1 DAAM1 ENO3 ENTR1 EPSTI1 EPX ERC2 ERCC4 FBXO40 GDF1 GHR GLB1 HMCN2 KLHL5 LRSAM1 LSP1 MMAA MUC19 MYO1A NOD2 OAS3 PCDH12 PCNX2 PCSK5 PDK2 PJVK PLCG1 POLR3B PRSS3 RPA3 SEC31A SH2B2 SIRPB1 SLC2A9 SYNE2 SYNJ2 TNFSF15 TP73 TYK2 UBE2U VRK2 WDPCP XPA ZPBP2

Column: Table3.DOCX-0-Gene
Caption: Click here for additional data file
Genes (57): A2ML1 AATF ALG8 ANKEF1 BEAN1 C11orf42 CAGE1 CCL27 CD36 COL5A3 CPNE1 CPPED1 DAAM1 ENO3 ENTR1 EPSTI1 EPX ERC2 ERCC4 FAAP24 FBXO40 GDF1 GHR GLB1 HMCN2 KLHL5 LRSAM1 LSP1 MMAA MUC19 MYO1A NOD2 OAS3 PCDH12 PCNX2 PCSK5 PDK2 PJVK PLCG1 POLR3B PRSS3 RPA3 SEC31A SH2B2 SIRPB1 SLC2A9 SYNE2 SYNJ2 TNFSF15 TP73 TYK2 UBE2U VRK2 VRK3 WDPCP XPA ZPBP2

Column: fgene-14-1130529.pdf-4-Gene
Genes (12): A2ML1 ALG8 C11orf42 EPSTI1 LSP1 MUC19 MYO1A OAS3 PCNX2 POLR3B TP73 UBE2U

Column: fgene-14-1130529.pdf-5-Gene
Genes (11): AATF BEAN1 COL5A3 CPPED1 DAAM1 ENO3 EPX PDK2 SYNE2 TYK2 ZPBP2

Column: fgene-14-1130529.pdf-6-Gene
Genes (9): ANKEF1 CPNE1 FAAP24 GDF1 PJVK SIRPB1 VRK2 VRK3 WDPCP

Column: fgene-14-1130529.pdf-7-Gene
Genes (11): CAGE1 ERC2 FBXO40 GHR KLHL5 MMAA PCDH12 PLCG1 SEC31A SLC2A9 SYNJ2

Column: fgene-14-1130529.pdf-8-Gene
Genes (12): CCL27 CD36 ENTR1 HMCN2 LRSAM1 MUC19 NOD2 PCSK5 PRSS3 RPA3 SH2B2 TNFSF15
